Paper: PMC8827147
Source: Rummagene, which extracts columns of genes from supplementary tables. Genes are given as human symbols even where the study used another organism, and not in the table's order.

Column: 12915_2022_1239_MOESM3_ESM.docx-1-Antibodies
Caption: Additional file 2. Feed composition, antibody, and primer information are included in Additional file **3**  Additional file 3: Table S1. NFD and HFD compositions. Table S2. The information of antibodies used in this study. Table S3. Primer sequences used in the qRT-PCR assays
Genes (6): ALKBH5 DDIT4 FTO GAPDH METTL3 YTHDF2
